Source: Rummagene, which extracts columns of genes from supplementary tables. Genes are given as human symbols even where the study used another organism, and not in the table's order.

Genes (20): FYN, EXO1, TTK, ASPM, NCAPG, BIRC5, STAT3, MCM10, FANCI, MCM4, RAC1, CDC6, LCK, FOXM1, KIF11, PTPRC, MAD2L1, CD247, PLEK, PLK4
Column: mmc1.docx-0-MNC

Genes (20): FOXM1, TTK, CDC6, PLK4, BIRC5, CD247, ASPM, PTPRC, MAD2L1, RAC1, CD74, MCM4, LCK, PLEK, STAT3, FANCI, EXO1, KIF11, FYN, NCAPG
Column: mmc1.docx-0-Degree

Genes (20): MAD2L1, HLA-DRA, PTPN6, BIRC5, KIF11, CXCR4, MCM4, IL7R, CD3E, CD247, TTK, CD48, NCAPG, FYN, CD74, PLEK, STAT3, LCK, PTPRC, IL10RA
Column: mmc1.docx-0-EPC

Genes (20): PTPN6, IL7R, FOXO1, CD74, BIRC5, PTPRC, CCNE2, FOXM1, RAC1, LCK, FYN, JAK1, IL10RA, HLA-E, CXCR4, CSF2RB, STAT3, FOXO3, PLEK, CD247
Column: mmc1.docx-0-Closeness

Genes (20): PTPN6, FOXO1, CCNE2, CSF2RB, RAC1, CXCR4, BIRC5, FYN, CSF3R, FOXO3, JAK1, LCK, STAT3, IL10RA, FOXM1, MSN, CD247, PTPRC, PLEK, IL7R
Column: mmc1.docx-0-Radiality

Genes (20): CCND3, PTPRC, ASPM, RHOB, BIRC5, FOXM1, ENO2, FOXO3, FYN, CAT, CXCR4, MEF2C, MSN, CSF3R, RAC1, STAT3, PLEK, H2AC7, FOXO1, CCNE2
Column: mmc1.docx-0-Betweenness

Genes (20): CAT, RHOB, PLEK, BIRC5, LCK, FYN, H2AC7, CSF3R, RBL2, CCNE2, RAC1, FOXM1, PTPRC, STAT3, MEF2C, ASPM, CCND3, FOXO3, PDCD6IP, FOXO1
Column: mmc1.docx-0-Stress

Paper: PMC11059132
